Source: Rummagene, which extracts columns of genes from supplementary tables. Genes are given as human symbols even where the study used another organism, and not in the table's order.

Genes (53): MAGEA11 CRACDL RFLNA TDO2 ASTN1 PRKAG3 TRABD2A CYP39A1 GPR82 ZNF488 PLAAT5 SEZ6L2 SLC44A5 LYPD6B ADAM23 ST8SIA6 PLD4 SELL PKIB PLA2G5 TLR7 MDFI GPR141 GZMA HRH2 PPFIA2 TAC4 TNFRSF21 TOX2 CNR1 JAKMIP2 PDPN RNF180 ROBO2 SLC30A10 GJA5 MEIS3 BMP3 SH3GL2 ENPP5 CX3CR1 SLC6A20 ANKRD22 AGMO C10orf71 FIBCD1 GAPT SLC25A27 RBM20 VNN1 SLC7A10 EPYC SULT1B1
Column: Table2.XLSX-Sheet1-Unnamed_1
Caption: Click here for additional data file

Paper: PMC8825369
